Source: Rummagene, which extracts columns of genes from supplementary tables. Genes are given as human symbols even where the study used another organism, and not in the table's order.

Genes (7): GCK, MLXIPL, IGF1R, ZEB2, GIGYF1, HNF1A, TNRC6B
Column: mmc2.xlsx-Summary_Statistics-Symbol; mmc3.xlsx-Common_Variant_Associations-Unnamed_0
Caption: non-redundant genes, associated with T2D at exome-wide statistical significance (p < 6.9 × 10−7; **Table S1**)  Table S1. Summary statistics for gene-variant-allele frequency combinations passing exome-wide significance, related to Figure 1

Genes (11): JAK2, GHRHR, GH1, IRS4, IGFALS, SSTR5, IGF1R, GHRH, IGFBP3, GHSR, PAPPA2
Column: mmc4.xlsx-Summary_Statistics-Unnamed_1
Caption: that showed gene-burden associations with circulating IGF-1 levels in any of our burden tests (**Table S3**)  Table S3. Summary statistics for height, size at age 10, and circulating IGF-1 and T2D results for genes in the GH-IGF1 signaling pathway, related to STAR Methods

Paper: PMC9750938
